Gene lists read by software from the paper's tables and supplementary files (Rummagene). Names were converted to human gene symbols, whatever the organism studied; row order is not kept.

Genes (646): ABCC4, ABCC5, ABHD17B, ABHD3, ABHD5, ABTB2, ACSL1, ADAM9, ADAMTS3, ADAMTS6, ADAMTSL1, ADARB1, ADGRA3, ADGRD1, ADGRV1, ADRA2C, AFTPH, AGAP6, AGPAT3, AKAP5, AKAP6, AKR1B10, AKR1B15, AKTIP, ALDH1A2, ALDH1A3, ALDH3A2, ALDH3B1, ALDH9A1, ALKAL2, ALOX15, ALOX15B, AMMECR1L, ANGEL1, ANGPTL1, ANGPTL6, ANKRD1, ANLN, ANO4, ANPEP, ANXA8, ANXA8L1, AP5M1, APCDD1, APOA1, AQP2, AQP4, AREG, ARHGAP31, ARHGAP33, ARL4C, ARL4D, ARPC5, ART5, ASAP2, ASGR1, ASIC3, ASNS, ASPN, ATP2B4, ATP6V0A2, ATP6V1C1, ATP9B, B2M, BAG1, BAG5, BAMBI, BARD1, BARHL1, BBX, BCOR, BEX1, BMP5, BMP7, BNC1, BNC2, BUB1, C12orf75, C20orf96, C2CD2, C3, C3orf70, CAMTA1, CAPN2, CBFB, CCDC107, CCDC146, CCDC69, CCDC80, CCL26, CCNA2, CD151, CD244, CD44, CD55, CD74, CD82, CDC37L1, CDCA5, CDH10, CDH7, CDK1, CDK10, CDK18, CDK2AP1, CDK5RAP2, CDKN2B, CDPF1, CDR2L, CDS2, CDX1, CEMIP, CENPL, CENPW, CEP83, CFLAR, CHAT, CHI3L1, CHST2, CKB, CLDN1, CLEC3A, CLSTN3, CLU, CNPY1, COBLL1, COL13A1, COL22A1, COL2A1, COL9A3, COLEC11, COMT, COPRS, COQ10A, COQ10B, COX7A1, COXFA4L2, CPA1, CPED1, CPM, CRHBP, CRIP2, CRMP1, CRY1, CRYAB, CRYL1, CSRP1, CTHRC1, CTSA, CXADR, CXCL12, CXCL6, CXCR2, CYB561, CYCS, CYFIP2, CYP2B6, CYP2W1, CYSTM1, DCAF5, DCLK2, DCUN1D1, DDR2, DHRS7, DIMT1, DKK1, DLG1, DLK2, DMD, DMXL2, DNAH14, DOCK5, DPEP1, DPP8, DPYSL3, DPYSL4, DRAM2, DRC8, DUOXA2, DUSP1, EDIL3, EDNRA, EFNB2, EGFL6, EIF4E3, EMC10, ENOSF1, ENPP2, EPB41, EPB41L3, EPB41L4B, EPHA4, EPSTI1, ERICH1, ERMP1, ERVH48-1, EZR, F10, F2RL2, FAIM, FAM120A, FAM177A1, FAM216A, FAM50B, FAT1, FBLN5, FBXO46, FBXW9, FES, FGD6, FGF7, FGFR4, FGGY, FGL2, FIBCD1, FJX1, FKRP, FLRT3, FLVCR1, FOXD1, FOXO1, FOXP4, FRMD4B, FRMD6, FST, FTH1, FZD6, GALNT1, GALNT14, GALNT18, GALNT6, GATA4, GCA, GDF15, GFRA3, GGT5, GK5, GKN1, GLIS3, GLRX2, GLT8D2, GPC1, GPCPD1, GREB1L, GRIA3, GUCY1B1, HACD1, HACD2, HAPLN1, HCLS1, HEXB, HMMR, HMOX1, HOXA13, HPGD, HPS5, HPSE2, HSD17B1, HSD17B2, HSD17B7, HSD3B2, HTRA1, ICA1L, ID4, IFI35, IFNGR2, IGFBP5, IGFBP6, IKZF4, IL18, IL1A, IL1B, IL32, IL33, IL4R, IL6ST, IMPA2, INPPL1, INSIG1, IQGAP2, IRAK2, IRF2, IRS2, ISM2, ITGA6, ITGB1BP1, ITLN1, ITLN2, ITM2A, JAG1, JAM2, JAZF1, JOSD2, KANSL1L, KCNC4, KCND2, KCNE4, KCNK1, KCNMA1, KCNQ1, KIAA1586, KIF16B, KIF20A, KLF5, KLF9, KRT24, LAMA1, LARP4, LARP6, LAYN, LDAF1, LDLRAD4, LGALS3, LIMS2, LMNB1, LONRF2, LPAR2, LPAR6, LPGAT1, LRP4, LRRC1, LRRC38, LSM10, LYAR, LYRM1, LYSMD2, LZTS3, MAB21L2, MAGEL2, MAOA, MAP1B, MAP3K8, MAT2A, MBP, MCAM, MCUB, MELTF, MERTK, METTL14, MFSD2A, MGST1, MGST2, MGST3, MICALL1, MIEN1, MMD, MMP15, MMP16, MMRN2, MOSPD2, MOXD1, MPHOSPH9, MPPE1, MRPL35, MRPL48, MS4A15, MSX1, MT2A, MTCL1, MTLN, MTUS1, MYL7, MYLIP, MYLK, NAB1, NABP1, NAP1L3, NAXD, NCAM1, NDRG2, NEFM, NELL1, NELL2, NEXN, NFKBIE, NFKBIZ, NGEF, NIBAN1, NIPAL4, NNAT, NNMT, NOS3, NPPB, NPR1, NPR2, NPTX1, NPY, NQO1, NREP, NRP1, NRTN, NRXN2, NSMAF, NT5DC1, NTAQ1, NTRK2, NUDT15, NUDT18, NXT2, ODC1, OLFM2, OSBPL11, OSBPL1A, OSTM1, OXLD1, P2RX4, PAMR1, PARG, PARM1, PCDH18, PCDH7, PCNX2, PCOLCE2, PCP4, PDGFD, PDLIM5, PDXDC1, PEG10, PENK, PGAP1, PHKA1, PKDCC, PKHD1L1, PKIA, PKP1, PLA2G4C, PLA2R1, PLAC9, PLAT, PLD1, PLEKHA7, PLK1, PNMT, POSTN, PPARG, PPL, PPP1R15B, PPP1R1B, PPP1R21, PPP1R36, PPP2R5A, PPP3CA, PRKAG2, PRKAR2B, PRKCE, PRLR, PROCR, PROK1, PRR16, PRSS35, PTGER2, PTGIS, PTN, PTPRD, PTTG1, PWWP3B, QNG1, QSOX1, QTGAL, RAB15, RAB23, RAB31, RAB42, RAD51B, RAMP1, RARB, RBM47, RCHY1, RDH10, RELB, RGCC, RGS12, RGS4, RGS5, RHBDD2, RHOB, RNASEH2C, RPL9, RPS28, RRAD, RSPO3, S100A6, SAA1, SAT1, SBSN, SBSPON, SCAMP5, SCARA3, SCG2, SECTM1, SEMA3E, SEMA7A, SEPHS2, SERPINB1, SERTAD2, SFRP2, SFTPD, SGK1, SGMS2, SH3RF1, SHISA4, SHISAL1, SIK1, SIPA1, SLAMF9, SLC10A7, SLC16A3, SLC16A4, SLC17A9, SLC18A3, SLC1A1, SLC22A2, SLC22A3, SLC30A1, SLC35G2, SLC39A11, SLC39A14, SLC44A3, SLC6A12, SLC6A13, SLC7A4, SLC7A8, SLCO4A1, SLPI, SLX9, SMOC2, SMPDL3A, SMYD3, SNAPC2, SNCA, SNX21, SOAT1, SOCS2, SOD2, SORT1, SOS1, SOX13, SOX4, SOX5, SOX8, SPIRE1, SPON2, SPP1, SPPL2A, SPRR2G, SPRY4, SPTBN2, SRPX2, SRRM3, SST, ST3GAL1, ST3GAL5, STARD5, STMN2, STRN3, STX12, SULF1, SULF2, SVEP1, SYNJ2, SYT10, SYTL4, TACC3, TANC2, TATDN3, TAX1BP1, TBCD, TBL1XR1, TBX20, TBXAS1, TENT5B, TEPSIN, TERF1, TFCP2, TFRC, TGFBR2, THAP7, THBD, TIFA, TIMM17A, TIMP4, TLE3, TM4SF1, TMBIM1, TMED5, TMEM106B, TMEM127, TMEM132A, TMEM132C, TMEM132E, TMEM176A, TMEM176B, TMEM229B, TMEM54, TMEM64, TMEM97, TMOD2, TMT1A, TMTC3, TNFRSF11B, TNFRSF12A, TNFRSF21, TNNT1, TNNT3, TOP2A, TOR3A, TOX2, TPX2, TRADD, TRAPPC2, TRIM3, TRIM63, TRIM66, TRPV2, TTC32, TUBA3D, TXNDC11, TYRO3, UBE2C, UBP1, UBTD1, UNC5A, USP2, USP3, VCAM1, VLDLR, VPS8, VSIR, WASF1, WDR86, WFDC2, WNT2, YIPF6, YOD1, ZBTB1, ZDHHC14, ZDHHC24, ZFAND2A, ZNF302, ZNF354B, ZNF525, ZNF527, ZNF584, ZNF703, ZNF71, ZWINT
Column: mmc2.xlsx-Table_S1-Unnamed_1
Caption: genes were downregulated in Gorlin iPSCs compared with WT iPSCs (Figures 3A and 3B; **Table S1**)  Table S1. The List of Differentially Expressed Genes, Related to Figure 3

Paper: PMC7363748
